Paper: PMC13595153
Source: Rummagene, which extracts columns of genes from supplementary tables. Genes are given as human symbols even where the study used another organism, and not in the table's order.

Column: mmc2.xlsx-Fig_4-_volcano_plot_data-Figure_4_Volcano_plot_data
Genes (170): AAK1, ACVRL1, ADAM10, ADAM17, AGXT, AKT1, ANGPT4, ANXA4, APH1A, APH1B, APP, ARRB1, ARRDC1, ASCL1, BCL6, BEND6, BMP2, BMP2K, BMP7, CBFA2T2, CCDC85C, CCNC, CD46, CDH6, CDK3, CDK6, CDKN1B, CEBPA, CFAP58, CHAC1, CNTN1, CNTN6, CTBP1, DLK1, DLK2, DLL1, DLL3, DLL4, DLX1, DLX2, DNER, DTX2, DTX3, DTX3L, DTX4, EGFL7, ENHO, EPN1, EPN2, ETV2, FBXW7, FGF10, FOXA1, FOXC1, FOXC2, GALNT11, GAS2, GATA2, GATA5, GMDS, GOT1, GRIP2, HERC2, HES1, HES5, HES7, HEY1, HEY2, HEYL, HIF1AN, HNF1B, HOXD3, IFT172, IFT74, IL17A, IL6ST, ITGB1BP1, JAG1, JAG2, KIT, KRT19, LFNG, LLGL1, LLGL2, LRRK2, MAML1, MAML2, MAML3, MECP2, MESP1, MESP2, METTL3, MFNG, MIB1, MIB2, MMP14, NCSTN, NEURL1, NEURL1B, NFKBIA, NKAP, NLE1, NOD2, NOS3, NOTCH1, NOTCH2, NOTCH3, NOTCH4, NR1H4, NRARP, NRIP2, ONECUT1, PDCD10, PERP, PLN, POFUT1, POGLUT1, POSTN, PRAG1, PRKCI, PSEN1, PSEN2, PSENEN, PTP4A3, RBM15, RBPJ, RCAN2, RFNG, RIPPLY2, RITA1, RMP64, ROBO1, ROBO2, S1PR3, SEL1L, SIX1, SLC35C1, SLC35H1, SNAI1, SNAI2, SORBS2, SOX9, SPEN, SRC, SREBF2, STAT3, SUSD5, SYNJ2BP, TBX2, TCIM, TGFB1, TGFB2, TGFBR2, TIMP4, TM2D3, TMEM100, TP63, TSPAN14, TSPAN15, TSPAN5, TSPEAR, TTYH1, WDR12, WWP2, YAP1, YJEFN3, YTHDF2, ZBTB7A, ZMIZ1, ZNF423

Column: mmc2.xlsx-Fig_4-_volcano_plot_data-Unnamed_8
Genes (171): AAK1, ACVRL1, ADAM10, ADAM17, AGXT, AKT1, ANGPT4, ANXA4, APH1A, APH1B, APP, ARRB1, ARRDC1, ASCL1, BCL6, BEND6, BMP2, BMP2K, BMP7, CBFA2T2, CCDC85C, CCNC, CD46, CDH6, CDK3, CDK6, CDKN1B, CEBPA, CFAP58, CHAC1, CNTN1, CNTN6, CTBP1, DLK1, DLK2, DLL1, DLL3, DLL4, DLX1, DLX2, DNER, DTX1, DTX2, DTX3, DTX3L, DTX4, EGFL7, ENHO, EPN1, EPN2, ETV2, FBXW7, FGF10, FOXA1, FOXC1, FOXC2, GALNT11, GAS2, GATA2, GATA5, GMDS, GOT1, GRIP2, HERC2, HES1, HES5, HES7, HEY1, HEY2, HEYL, HIF1AN, HNF1B, HOXD3, IFT172, IFT74, IL17A, IL6ST, ITGB1BP1, JAG1, JAG2, KIT, KRT19, LFNG, LLGL1, LLGL2, LRRK2, MAGEA1, MAML1, MAML2, MAML3, MECP2, MESP1, MESP2, METTL3, MFNG, MIB1, MIB2, MMP14, NCSTN, NEURL1, NEURL1B, NFKBIA, NKAP, NLE1, NOD2, NOS3, NOTCH1, NOTCH2, NOTCH3, NOTCH4, NR1H4, NRARP, NRIP2, ONECUT1, PDCD10, PERP, PLN, POFUT1, POGLUT1, POSTN, PRAG1, PRKCI, PSEN1, PSEN2, PSENEN, PTP4A3, RBM15, RBPJ, RCAN2, RFNG, RITA1, RMP64, ROBO1, ROBO2, S1PR3, SEL1L, SIX1, SLC35C1, SLC35H1, SNAI1, SNAI2, SORBS2, SOX9, SPEN, SRC, SREBF2, STAT3, SUSD5, SYNJ2BP, TBX2, TCIM, TGFB1, TGFB2, TGFBR2, TIMP4, TM2D3, TMEM100, TP63, TSPAN14, TSPAN15, TSPAN5, TSPEAR, TTYH1, WDR12, WWP2, YAP1, YJEFN3, YTHDF2, ZBTB7A, ZMIZ1, ZNF423

Column: mmc2.xlsx-Fig_4-_volcano_plot_data-Unnamed_16
Genes (74): AKIRIN1, ANKRD1, ASB2, ATF3, B4GALNT2, BCL9, BCL9L, BTG2, CDON, CITED2, COL6A1, COPS2, CYP26B1, DDX17, DDX5, DMRTA2, EEF2, EGR1, EGR2, EMD, EPHB1, FKRP, FKTN, FOS, FOXN2, GPC1, GTF3C5, HEYL, HIVEP3, HLF, HMG20B, KAT8, KLF5, KLHL40, KLHL41, LARGE1, LEMD2, MAFF, MCUB, MED20, MEF2C, MEGF10, MSTN, MYC, MYF5, MYF6, MYLK2, MYOCD, MYOD1, MYOG, NLN, NOTCH1, NR1D2, NR4A1, NUPR1, PAX7, PHOX2B, PPIF, RB1, RBM24, S100B, SAP30, SCX, SELENON, SIRT2, SIX1, SIX4, SMYD1, SOX11, SOX8, TBX1, UQCC2, VAX1, WNT3A

Column: mmc2.xlsx-Fig_4-_volcano_plot_data-Unnamed_24
Genes (72): AKIRIN1, ANKRD1, ASB2, ATF3, BCL9, BCL9L, BTG2, CDON, CITED2, COL6A1, COPS2, CYP26B1, DDX17, DDX5, DMRTA2, EEF2, EGR1, EGR2, EMD, EPHB1, FKRP, FKTN, FOS, FOXN2, GPC1, GTF3C5, HEYL, HIVEP3, HLF, HMG20B, KAT8, KLF5, KLHL40, KLHL41, LARGE1, LEMD2, MAFF, MCUB, MED20, MEF2C, MEGF10, MSTN, MYC, MYF5, MYF6, MYLK2, MYOCD, MYOD1, MYOG, NLN, NOTCH1, NR1D2, NR4A1, NUPR1, PAX7, PHOX2B, PPIF, RB1, RBM24, S100B, SAP30, SCX, SELENON, SIRT2, SIX1, SIX4, SMYD1, SOX11, SOX8, TBX1, UQCC2, VAX1

Column: mmc2.xlsx-Fig_4-_volcano_plot_data-Unnamed_32
Genes (197): ABLIM1, ACHE, ACSL1, ACTA1, ACTC1, ACTN2, ACTN3, ADAM12, ADCY9, AEBP1, AGL, AGRN, AK1, AKT2, ANKRD2, APLNR, APOD, APP, ATP2A1, ATP6AP1, BAG1, BDKRB2, BHLHE40, BIN1, CACNA1H, CACNG1, CAMK2B, CASQ1, CASQ2, CAV3, CD36, CDH13, CDKN1A, CFD, CHRNA1, CHRNB1, CHRNG, CKB, CKM, CKMT2, CLU, CNN3, COL15A1, COL1A1, COL3A1, COL4A2, COL6A2, COL6A3, COX6A2, COX7A1, CRAT, CRYAB, CSRP3, CTF1, DAPK2, DES, DMD, DMPK, DTNA, EFS, EIF4A2, ENO3, EPHB3, ERBB3, FABP3, FDPS, FGF2, FHL1, FKBP1B, FLII, FOXO4, FST, FXYD1, GAA, GABARAPL2, GADD45B, GJA5, GNAO1, GPX3, GSN, HBEGF, HDAC5, HRC, HSPB2, HSPB8, IFRD1, IGF1, IGFBP3, IGFBP7, ITGA7, ITGB1, ITGB4, ITGB5, KCNH1, KCNH2, KIFC3, KLF5, LAMA2, LARGE1, LDB3, LPIN1, LSP1, MAPK12, MAPRE3, MB, MEF2A, MEF2C, MEF2D, MRAS, MYBPC3, MYBPH, MYF6, MYH1, MYH11, MYH2, MYH3, MYH4, MYH7, MYH8, MYH9, MYL1, MYL2, MYL3, MYL4, MYL6B, MYL7, MYLK, MYO1C, MYOG, MYOM1, MYOM2, MYOZ1, NAV2, NCAM1, NOS1, NOTCH1, NQO1, OCEL1, PC, PDE4DIP, PDLIM7, PFKM, PICK1, PKIA, PLXNB2, PPFIA4, PPP1R3C, PRNP, PSEN2, PTGIS, PTP4A3, PVALB, PYGM, RB1, REEP1, RIT1, RYR1, SCD, SCHIP1, SGCA, SGCD, SGCG, SH2B1, SH3BGR, SIRT2, SLC6A8, SLN, SMTN, SOD3, SORBS1, SORBS3, SPARC, SPDEF, SPEG, SPHK1, SPTAN1, SSPN, STC2, SVIL, SYNGR2, TAGLN, TCAP, TEAD4, TGFB1, TNNC1, TNNC2, TNNI1, TNNI2, TNNT1, TNNT2, TNNT3, TPD52L1, TPM2, TPM3, TSC2, VIPR1, WWTR1

Column: mmc2.xlsx-Fig_4-_volcano_plot_data-Unnamed_40
Genes (196): ABLIM1, ACHE, ACSL1, ACTA1, ACTC1, ACTN2, ACTN3, ADAM12, ADCY9, AEBP1, AGL, AGRN, AK1, AKT2, ANKRD2, APLNR, APOD, APP, ATP2A1, ATP6AP1, BAG1, BDKRB2, BHLHE40, BIN1, CACNA1H, CACNG1, CAMK2B, CASQ1, CASQ2, CAV3, CD36, CDH13, CDKN1A, CFD, CHRNA1, CHRNB1, CHRNG, CKB, CKM, CKMT2, CLU, CNN3, COL15A1, COL1A1, COL3A1, COL4A2, COL6A2, COL6A3, COX6A2, COX7A1, CRAT, CRYAB, CSRP3, CTF1, DAPK2, DES, DMD, DMPK, DTNA, EFS, EIF4A2, ENO3, EPHB3, ERBB3, FABP3, FDPS, FGF2, FHL1, FKBP1B, FLII, FOXO4, FST, FXYD1, GAA, GABARAPL2, GADD45B, GJA5, GNAO1, GPX3, GSN, HBEGF, HDAC5, HRC, HSPB2, HSPB8, IFRD1, IGF1, IGFBP3, IGFBP7, ITGA7, ITGB1, ITGB4, ITGB5, KCNH1, KCNH2, KIFC3, KLF5, LAMA2, LARGE1, LDB3, LPIN1, LSP1, MAPK12, MAPRE3, MB, MEF2A, MEF2C, MEF2D, MRAS, MYBPC3, MYBPH, MYF6, MYH1, MYH11, MYH2, MYH3, MYH4, MYH7, MYH8, MYH9, MYL1, MYL2, MYL3, MYL4, MYL6B, MYLK, MYO1C, MYOG, MYOM1, MYOM2, MYOZ1, NAV2, NCAM1, NOS1, NOTCH1, NQO1, OCEL1, PC, PDE4DIP, PDLIM7, PFKM, PICK1, PKIA, PLXNB2, PPFIA4, PPP1R3C, PRNP, PSEN2, PTGIS, PTP4A3, PVALB, PYGM, RB1, REEP1, RIT1, RYR1, SCD, SCHIP1, SGCA, SGCD, SGCG, SH2B1, SH3BGR, SIRT2, SLC6A8, SLN, SMTN, SOD3, SORBS1, SORBS3, SPARC, SPDEF, SPEG, SPHK1, SPTAN1, SSPN, STC2, SVIL, SYNGR2, TAGLN, TCAP, TEAD4, TGFB1, TNNC1, TNNC2, TNNI1, TNNI2, TNNT1, TNNT2, TNNT3, TPD52L1, TPM2, TPM3, TSC2, VIPR1, WWTR1
